Paper: PMC9860079 (part 1 of 2)
Source: Rummagene, which extracts columns of genes from supplementary tables. Genes are given as human symbols even where the study used another organism, and not in the table's order.

Column: mmc2.xlsx-AD_vs_UC-Gene
Caption: expression analysis identified a total of 2,127 significant differentially expressed genes (DEGs) (Figure 1; **Table S4**)  Table S4. mRNA transcriptomics: fragments per kilobase of exon per million mapped fragments and DEG values; GO pathway analysis
Genes (2028): PALMD VAV3 FSD1 PSEN2 NHERF1 SPRN KDM7A FLRT1 TGFBRAP1 NFIA MYO10 TNFRSF1B FASN NFATC2 CACNA1H HNMT COL11A1 GHDC GK SPIN2A PLXNA2 CNTNAP2 GTF2IRD2 OAS2 ASPA RAC2 ELN GAS1 IL16 WIPI1 SYT9 CDSN EEIG2 ARMC9 MSI2 SERPINB2 PLA2G15 DPYSL3 WNT9A DCLK1 RGN SEC14L2 BCL2 CDC50B GYG2 RORA CA12 CORO1A NADK2 ZNF850 VSTM4 F2R BMAL2 TMEM178B AP1S3 RNF144A SLC7A11 HOXB13 ITPRID2 SOBP KCNS3 CDH6 EN1 HDAC5 OLR1 BAMBI HCLS1 PRTG LYPD1 SCX EPDR1 MAB21L1 MKX SEMA3F KIF17 TFAP2C DOK4 SYNDIG1 ASPHD1 TLN2 PANX1 UNC13A HMGCR LRRC15 CHST2 TMEM88 PRR15 APOD JPH1 SEMA6A ST3GAL6 LSS IGF2BP3 CCBE1 MPND IL17RC PGM2L1 CLEC14A FBXL16 MNMIP1 SLITRK5 TCAF1 FAM78A B3GALT2 SHC3 PADI1 PLA2R1 BAALC MT1F WDR81 SNAI2 EXOC6 MMAB ASIC1 OTULINL CFAP46 KCNC4 PLCL1 TSHZ1 SHISA9 TACSTD2 ZNF25 JUP FAM184B COL10A1 KLF15 DSC2 SLC6A15 STON1 SCN9A CXCL6 JDP2 ABCD4 LPAR3 PAX3 ANGPTL4 TPM2 ITGA3 BOC PNMA2 PXK TGIF2 EIF4EBP3 IRX3 EDNRA MYCL GNAZ ASPN CDKN2C NIPAL4 PROS1 CLDN1 AOC2 LIMK2 PEX11G RASSF9 CCDC81 GPRIN3 TIMP3 DBNDD2 SAMD3 TCN2 SREBF2 RGS20 PML DNM3 WFDC1 IL27RA LHX2 IL20RA ADH1B RNFT2 PCSK6 GPR65 ADRA1B KCNQ5 TMEM191C GLI3 XG PINLYP CSRP2 KCNK1 SH3RF3 FAM228A APOC1 ATP6V1G2 OSR2 ABCC3 SCN5A FIBIN DHX58 GFI1 EPS8L1 SHROOM2 ZIC4 FOXC1 NRIP3 SNCA SLC22A23 SYNE2 EXT1 ACSL3 PDIA2 DLEU7 KCNK15 GTF2IRD1 GPR158 MASP1 SLC44A3 NDRG1 F8 FRMD3 CXCL8 HYI CHRDL1 KLHDC1 ACTG2 LRMDA TSPAN13 GBGT1 PANX2 HOPX SLC66A3 DLL1 NECTIN2 TNFRSF25 MYRF SLC45A3 FUT8 DNM1 HMGA2 CCDC3 BBC3 GPR27 STXBP2 KRTAP1-5 CD93 C1QTNF5 TTLL7 NBL1 IDI1 HSF4 HOXD10 BCL11A HOXD1 PIR C1QTNF1 STARD8 ZNF717 CYP4F3 NYAP1 MYH13 PSAT1 TM6SF2 CLSTN3 KIAA1549 CBLB SLFN13 DTX4 FERMT1 PTPRQ ARC PRR16 CDC42EP3 FMO5 CAP2 PRKCI SLC6A9 COL6A6 SDK1 FLT3LG EVI2A GPR37 KRT222 CLDN14 ACSL5 DPY19L2 CCL7 PIANP ARK2C COL6A5 ABCA6 SNX21 ZNF385D POSTN SRPX DNMBP CCN5 ACAN CACNG7 SYT12 ITSN2 TMCC3 STRA6 DKK1 CYRIA LSP1 GBP4 G0S2 LDB2 DOCK4 MED12L ASAP3 TSHZ2 FKBP11 RGS10 ROS1 CACNA1C SH2D5 PENK DENND2A SUSD5 TBX20 ADPRHL1 ADAMTS20 PRSS23 HGF GLRX KIAA1614 DOCK2 OLFML2A PLSCR4 TNFSF9 ABHD14B EPB41 MCTP2 ADAM33 ST6GALNAC5 SPEF2 PLK2 POU3F2 ISL1 RGS18 PTPRU FDCSP CACNA1G MYH6 DPYSL2 PCDH17 KLF11 CEMIP2 FBXO2 AJM1 HYAL1 ANXA8 CSRNP1 ELAPOR1 PTPRZ1 IL1R1 PLA2G4C SELENBP1 SAMD10 MAP6 RNF24 VAT1L PVR DLX2 PITX2 AKAP19 PLOD2 ACSM3 PITX1 LYN GPR63 INAVA NPFFR2 CLIC2 FOXD2 BEAN1 ZNF572 PCK2 CAMK2N1 PCOLCE2 NOVA1 XYLT1 LAMA2 LRRTM3 XDH ANXA8L1 BARX1 COL6A2 GLDC COMP H2BC9 EFHD1 TMEM132A HECA BAIAP2L2 ARHGAP6 MDFIC C15orf61 RPS6KA2 OTUD1 SLC25A21 TLL1 SRRM3 H4C8 DSG2 GPM6B NUPR1 HSD17B14 UNC5C PLXND1 ANKRD35 FLT1 SPP1 CSPG4 BAIAP3 NHSL2 CXCL3 NOX5 MYO1D TSPAN15 GRIA1 TMEM108 HMOX1 ANXA10 ERICH2 KCNJ12 TNFRSF14 SLC47A1 MUC12 ATF5 CCN4 NEBL RADIL RASSF7 BMP4 SMAD1 PRKG2 SLC17A9 NFE2L3 LIMS3 ZNF521 SATB2 USP53 RAB11FIP1 SOX5 CHRNA1 ALK TRPC4 ABCC2 SLC16A3 PDLIM3 RNF157 SPON1 SIM2 SACS USB1 AKNA RHBDL2 SLC29A1 NR1D1 CACNG8 PLBD1 DYNC2H1 CTSK TMEM243 SPIRE2 TRIM58 SSC5D SOX13 RUNX2 SLC25A27 HRCT1 S100A4 ICAM4 ZPLD1 RXRA BRINP1 NOS1AP SETBP1 THBS2 DOK1 HSF2BP CPS1 C1QTNF3 SH3KBP1 GRAMD4 MMP23B KRABD1 LRRC1 TMEM217 CYP39A1 BHLHA15 HSPB6 FADS2 ANO4 TMEM156 ARAP3 MXRA8 LRP1 TMPRSS13 DUSP5 IP6K3 CPA4 CD274 CES1 PCOLCE MTURN CCDC169 AQP1 ZNF804A FAM222B MXI1 SPATA6 NR1D2 NAPRT SLC29A4 LAPTM5 CD24 BEST3 DYNLT5 PPP1R3C SIPA1L1 PCDH19 INSIG1 KNDC1 WNK4 FBLIM1 ARRDC3 CSF1 NME5 ABCA3 HAPLN4 EPHA4 CDO1 BDNF PSD MYB LARGE1 DPYD CCND1 INKA1 DDIT3 GALNT6 PLCE1 DUSP8 CATSPER1 GPRC5A PRSS27 CPM LIF DGLUCY FMO1 SLC46A3 PIP5KL1 ROR2 ASB13 TM4SF1 PLPP3 TAPBPL GLIPR1 ATP6V0E2 AKR1E2 SMIM1 PARM1 ANOS1 CRISPLD1 C16orf86 PLEKHH2 CD180 CNTN1 CPEB4 KLF4 FRAT2 PER3 ARHGEF18 CAPS PARP10 IQGAP2 TSSK3 LRP1B CTAGE15 TDRP ALDH1A1 CUEDC1 GLI1 TUBE1 GALNT13 CTXN1 RARB ADA2 COL4A2 CTPS1 FOXF1 PLCL2 ATOH8 SHB DLX5 MGST2 XRCC4 PHKA1 ABCB11 PLAC9 CXCL1 GSDMA CD302 SPARCL1 TRIM14 LRRC32 PRSS3 IRX1 EGF FAM110C TRAF1 HBEGF CASZ1 ASB9 SLC22A15 GIMAP2 NRROS TGM2 SERP2 ELMOD1 H3C4 TSSK4 SLFN11 YPEL2 TTLL3 FOXO1 PLCXD2 FUOM PKP1 CLMB VSTM2L CDH24 KLF17 TFEB PTGDR2 NHSL3 ACSS1 C1QTNF6 CD70 CCL11 RUNDC3B LRFN5 SLC27A3 ADHFE1 NHSL1 HOXD13 SERF1A LOXL1 GRPR MMP10 P3H2 IDNK FES ETV1 ADCY1 APOL1 C2 MFSD2A SYT14 CFB STK32A PRAC2 GABRA5 RGMA APOL6 NEFL ITGBL1 ADAM28 TRHDE VMO1 ADRB2 GADD45A SREBF1 PPARG GIPC2 BDKRB1 ARL4D BICC1 KCNU1 PNPLA3 GALM FAM149A PHGDH CTH SPATA17 PRG4 MCFD2 CRIP1 RGS4 SLC24A3 ITIH5 CSRNP3 HMGA1 SIX2 PLEKHF1 ATP6V1G3 KCNK12 MYH15 IRAG1 GLIPR2 PRDM5 DUSP10 ABI3BP OSCAR NID2 FAIM FDFT1 NTSR1 SASH1 ITGB1BP2 EYA1 AGRN MACROD1 NIPAL1 CBARP NMI NHERF2 FHOD3 AIM2 IGF2BP1 TMEM179 ZNF883 MICU3 F11R ARAP2 CADPS2 ZFHX2 ITGB3 IHO1 LURAP1L TAGLN SSBP2 ANKMY1 TMEM87B NRG1 ANKRD65 FOXC2 WSCD1 ECM2 KCNIP3 MATN2 GDF7 MPZ FBN2 COL4A1 IL31RA KRT19 EDARADD SPINT2 PPME1 ZNF774 EDN1 RHBDF2 PPM1E KLHL29 ACOX2 ADRA2A CCDC88C NFATC4 ABCA9 TLR5 TMCC2 PLCXD3 PPP1R3E PLPPR3 ADD3 TMEM191B SUSD3 ADRA1D SCIN RANBP3L GABRQ IGF2 TBX19 LEF1 HTRA3 FERMT3 GSTT2B SSTR1 RGS2 INA ASRGL1 CDKN1B TMOD2 SH3TC1 ERRFI1 SPINT1 SNRPN GGT5 FBXO32 PARP9 NOX4 SELENOT NPL XKR6 C5AR2 CHAC1 TNIP3 PRRX1 PABPC5 TPPP STAT4 IFIT1 ME3 PMAIP1 SHOX2 PLAAT1 C2CD3 PTGS1 RARG GRIK2 SNTB1 COL25A1 SPSB1 SLCO4A1 PTGER3 RASL11B IL15 DRC11 MPP4 GNA14 CCDC190 DACT3 CDCP1 EDNRB GATA6 NECTIN3 IGFBP2 NR2F1 NTNG1 IGDCC4 COL24A1 MYO15A LAMA5 CYB561 PAMR1 TMEM51 NRN1 ST6GALNAC3 FIGN BHMT CLYBL CDKN2A HOXA13 UBA7 BIRC3 DPP10 SERPING1 MAL2 LPXN FGL2 RNF112 AK4 RPS6KA1 PDE1A CYBA TESMIN SHISA3 NDNF WASF3 NALF1 ATP6V1B1 DMD SLC38A5 PLCXD1 STC2 TRIM55 KCNH1 DDIT4L DOK5 GLCCI1 RTN4RL2 LIPA RASGRF2 SAA1 TMEM244 TMEM200A PHYHD1 PI15 TRIL PGA4 TMEM254 DIRAS1 STAT5A NCOA1 MTHFD2 GLIS3 RIN3 BDKRB2 GALNT17 BMPR1B MTMR8 CRABP2 LIPH FZD6 PGAP6 CHRNA9 NFIX ZNF703 HHAT TM4SF18 FBLN2 ATP8A2 EPHB2 SYNPO PER1 SULT1E1 ITM2A LYL1 KBTBD11 ADAMTS3 PACSIN3 PIWIL4 CNTNAP1 FBXO4 A2M OLFML2B TAFA5 IFI44L KRT17 DRP2 CFAP300 BRSK2 MID2 SVIP NPPC SLC1A2 ANTXR2 DDX43 DPT ZNF662 FREM1 MAN1A1 CTAGE1 LHPP PIK3AP1 SYNPO2 PLA2G5 TBX15 TMEM35A CXCL5 PDGFA SLCO4C1 FLG MMP28 ACACA GRB10 IER5L GPC2 COL4A4 AR ARVCF CITED4 LIN7A CCDC13 RERG GATA2 SLC44A1 NQO2 VTN DMKN ACTN1 PPP4R4 MESP2 HSD3B7 CMKLR2 NRK PRDM16 SYT1 HTRA1 CRIP2 ARSL WNK3 PCDHAC2 ATP2A3 TTC28 LRRC17 AMPD3 RHOQ SOX8 IL20RB IPMK RUNX1T1 SORT1 DIRAS2 LRP12 HOMER2 URAD GALNT18 LGALS3 CARD11 PDPN EPHB3 ESM1 MGST1 SAA2 UGCG ADGRD1 EGR1 SPOCD1 PHLDB2 SYNE3 KIAA0040 TSKS MVD TNC PALLD KCNK2 APOB EML1 BCHE CYP4V2 IRX2 CMYA5 NLRP3 TCP11L2 SDC1 ESYT3 CFAP69 SAMD11 MAFB PITPNM3 MACIR TLE1 GPR150 RARRES1 VCAM1 FAM81A MEST DTNB SLC6A6 ACTBL2 TUBA4A SAMD9 VSIR CD109 COL5A3 EBF1 VWA5A MAP3K8 GCSAM KLHL35 ID1 GRIN1 FMNL1 MAOA FAM241B MVK RIMS4 ABCC9 LAMA3 TUBG2 GRM1 NKX2-3 MARCKSL1 GPRASP3 RGS16 OLFML3 LETM2 SLFNL1 ANXA3 NCEH1 ARHGEF28 SMKR1 LCP1 EPPK1 LBX2 ICAM5 KRT7 KRTAP2-3 CD163 RTL9 RAB3IL1 KCNAB1 CTAGE8 UGT3A2 ZNF503 PNRC1 SPRY2 KLHL23 IL1A IGSF3 C5orf46 RSPO3 NEDD4L AFF3 CALHM6 CYP11A1 CCNJL ANKFN1 PTGES3L-AARSD1 TMEM106A MAP1LC3C GALNT12 CD7 ADAMTS13 CELSR2 IER3 RIMS3 SYNGR3 IFITM10 P2RX5 RANBP17 GAP43 LRRC25 PIK3R3 GDAP1 NR4A2 SPATS2 NID1 CD200 FABP4 HOXC12 FCRL6 FLI1 SUSD2 RCAN2 ITGA6 IRAK2 ICAM1 STAC ZNF792 CDKN2B GPAM PDGFRB LCTL KCNQ3 MAB21L2 RPS6KA6 ASS1 CILP SORBS1 SIK1 WNT2 ADAMTSL2 GALNT16 TNFRSF10D ARHGAP26 EMX2 EPS8 THRB DSC3 CDH18 ZFP36L2 EZR PPL MOXD1 IFIT3 PRKCH TNFRSF11A CELSR1 KLHL3 ITPR1 WLS LUZP1 CLEC2B PKNOX2 SOX17 FOXP2 TMEM198 ZNF577 LTC4S LRRK2 DNAH11 CPT1C BPGM FMN1 NOG NPIPA1 RTP4 NFKB2 BCL11B FAM20A BID SFMBT2 BRSK1 STK26 SHROOM3 L1CAM CSTA GPX7 NFIB CALHM2 RTN1 FOXP4 DUSP4 LONRF1 NKD2 ADAMTS15 ATRNL1 CHI3L1 ESR1 ATF3 MST1 NPR1 EPHX2 DUSP15 TSPAN1 EBF2 SHANK1 IFIT2 UNC5B NFASC MYOCD MLC1 MCOLN3 PTPRD TSPAN7 TTLL1 FOXO6 ARHGEF6 OBSCN C1orf226 PTGFR ZNF135 KIZ CPE TGFB2 MYOM2 IL11 IFI44 MFAP5 BCAS4 SEMA3A ADCY4 CTSV CCDC50 HID1 DCBLD2 KY NUDT8 NOL4L TAFA3 AMACR RASGRF1 FAAH EVL IFITM1 RFLNB DDIT4 HYCC1 SEMA4A NFKBIZ ACOT1 ACTC1 C3orf52 SRGN SLC13A5 CEBPG AHRR CPPED1 CMTM8 ADAMTS17 OTUB2 RAB39B LMNTD2 EMILIN3 NRXN3 ALDH1L2 XPOT TOM1L1 MGAT5B CSRP1 LRRC34 ARID3B RAC3 TNFRSF21 CATSPERT PACC1 RIGI OLFM1 DDR1 SMAD9 MEGF6 CCND2 HACD4 CHD7 NINJ2 CCDC85C PDE1C SSX2IP CD248 AGMO PAQR6 DOCK11 MYL9 TMEM119 ARHGAP23 IFI35 ID4 EGFLAM CYB5R1 LRRN4CL COL19A1 SLC29A3 NPR3 PNP TCF21 DMRTA1 REPS2 DHRS2 RNASEH2B CDON PSTPIP2 COLEC12 L1TD1 GAL DEF6 CA5B CXCL2 SORCS2 PRRX2 CD34 DAW1 ACE DKK2 TPD52L1 PLXNA4 MAP3K9 S1PR1 ANGPT2 NR4A1 NXPE2 TOR4A MN1 ENPP2 TSPAN12 TRIB1 KRT8 CCDC9B RAB42 MEOX2 HOXB9 OSGIN1 CYFIP2 DNAAF11 PTGS2 FAM107A TMEM204 KCNJ15 MAST3 PDGFRA DUSP6 GYPE DBNDD1 FRAT1 HTR1D SPTBN5 ZNF365 PCDHB3 OSBP2 PCYT2 KLF5 APBB1IP TIMP4 ADAMTS5 PTPRM NPPB SGK1 BTN2A2 CBX2 DAPK2 DNAJC12 TTLL4 GAL3ST4 OMD TEF FZD8 LRATD2 PTPRF FAM167B ASNS HESX1 CBLN3 KRT18 DPF3 EBF3 COL9A3 C1QTNF7 SH3BP1 CHRD NEK8 KCNN4 ITGA9 TRAM1L1 MANSC4 HTR1B IRX5 CDH2 FOXL2 XPNPEP2 TNFSF15 ANKDD1A OGFRL1 FBXL7 TIGD2 MDK ATP6V0A4 DYNC1I1 EEIG1 CADM1 SYCE1 CCL2 DNAH6 KCNIP1 MYH3 DPEP1 PCDH10 ACSS3 GABBR2 ADAM12 MEX3A SERPIND1 KANK4 PCDHB4 MSC DISC1 SLC35F3 BMPER IGFL3 GLT8D2 TSTD1 CENPV EGFL6 TXLNB PUS7L GDPD1 ADRA2C CHST6 TRPS1 GDF10 BEND6 LRRC3 GGACT PLS3 STK32B SULT1B1 EFNB2 TNFSF10 SV2A PTPRE USP51 PHACTR4 EEF1A2 AP1S2 UBE2L6 ATP8A1 PAPPA2 B3GALT5 TMEM86A TMT1A KCNJ8 ALDH1A2 NR4A3 C4BPB CGREF1 KCNK6 PPM1H NDP ZCCHC24 EREG DLG1 LRIG1 TINAGL1 SUSD4 LHFPL6 INHBE DOK2 ADAMTS10 TMEM233 TET3 GCA FBXL13 ACOT4 FOXE1 COL6A1 SH3BGRL2 CILP2 PTER ULBP1 TMEM97 JAKMIP2 FAM43A FCRLA MLLT11 SLC7A7 C8orf34 ADM2 KCNJ6 MMP1 MYEF2 GPR143 CIDEC NPY1R KLHL13 PTH1R MAMDC2 HACD1 GRAMD1C UCP2 RAB6B PTPN13 RAB3A ZNRF2 LPIN1 HOXD3 VIT COL16A1 TNS2 SH3BGR FAM162B EMP1 NKX6-1 NIPA1 PLXDC2 MMP17 TLR3 LAYN NFKBIE ITGA2 IFI30 TBX18 PRSS12 COL1A2 PSD2 CD9 SHC2 GLIS1 FBLN7 HGD AMIGO2 PI16 ACAT2 CCL20 TMSB15A C11orf96 ST6GAL1 MFGE8 APOL4 HAND2 HSD17B6 SQLE MOV10L1 TNFRSF10A SP140 PRXL2A PDCD1LG2 INPP5F SLC15A3 BMP6 PBX1 GPRC5B ID2 SERPINF1 GAREM1 SLC14A1 PNPLA7 SIX1 PIP4K2C SLC7A2 COL15A1 RBPMS JAG2 FAIM2 FKBP9 RNF152 SLCO3A1 RBM24 SHOX PLEKHG4 SOX11 FOXP3 KRT15 SEZ6L2 GPC4 DHRS9 STEAP4 SAMD12 HOXD11 SEMA4B SLC9A9 CFD IL6 STC1 TMEM26 ABTB3 PLAAT4 ARHGDIB POU3F3 DCN CHGB HMGCS1 THPO TRAPPC6A ANPEP SNX32 PFKFB3 PKP2 CYP2J2 TMEM158 NSG1 PRKN ZMYND8 NCALD TUB SPRED3 NT5M PTPRG ARHGEF5 MAP2K6 LGALSL IFT80 MYO1B SCD FLRT3 FOXS1 SLC31A2 RTN4RL1 MT1M WNT3 KCTD15 BGN KRTAP7-1 PCBP3 ISOC1 PSG5 UBE2QL1 SNX10 MYCT1 GSC CEND1 SELENOP ALS2CL SDC2 CFAP251 CARMIL1 DOCK9 LOXL3 GREM2 SCRG1 ITGA1 AMIGO1 HEPH POPDC3 RHOF PDE11A MT2A ERFE SIGLEC15 CYTH3 PLXNA3 KAZALD1 TRIB3 FGFR1 ZNF575 TRPV4 BTN3A3 NOS3 PLXNB1 SH3RF2 AMPH IFNGR2 MPZL3 FOXF2 EDA2R IL12A ISLR ACTR3B AKAP5 PON2 DHCR7 LSAMP MROH9 PIM2 OLFML1 RAPGEF5 GSTT2 TCF7 OPLAH SRY AMN1 SRD5A3 VAX2 PLXDC1 SLC16A6 LYPD6B DPP4 GRIA4 PLD5 CORIN ACKR3 PRAG1 CXXC5 TFPI2 CNN1 NLRP2 ISM1 TRIM2 PCSK1 PLEK2 SFRP2 FAM107B C1QL4 LINGO2 APOBEC3D C1R SFRP4 LRRC75B GPCPD1 COL4A5 NALCN SBSN GBP2 CNGA3 PLSCR1 GATA3 ENC1 STOX2 SLITRK4 COL6A3 FDPS SOCS1 ALDH6A1 LOC728392 VANGL2 SLIT3 CCNA1 SLC22A3 PALD1 GUCY1A2 H3C6 MGARP RIMS2 ITGA4 SPTLC3 ACSS2 ISL2 SERPINI1 HOXB8 TUBB2A EGR3 NIBAN1 SLC7A8 TM6SF1 FLNB NHS PGRMC1 SLCO2A1 SNED1 C3orf70 JMY E2F5 ST8SIA1 LYPD6 TPD52 IL33 CYP7B1 PTGR3 MSMO1 PRSS35 IFI16 SAMD5 FGF12 DCAF12L2 ANO1 HES7 BACE2 SLC2A8 CASP10 IFI27 TBX2 CRLF1 COL21A1 ENPEP MYLIP TSC22D3 KCNN2 RGMB TMEM37 AKR1C3 FCHO1 TFAP2A SGCD CYS1 ZNF711 TLL2 CSF3 IL21R PLAG1 KCTD4 RAPGEF3 KREMEN1 CRACD TAMALIN PCDH18 CXADR HHEX LIPG MEDAG GXYLT2 SOX6 OGN SMYD3 OCIAD2 MOB3B BATF3 TMEM100 REEP2 HEYL UCP3 MACROH2A2 FZD1 CNTNAP3B TMEM8B GPR153 RHPN2 BHMT2 SMOC1 MOCOS HMSD SEMA5A STEAP1B IL15RA PHLDA2 SH3TC2 HAAO ALOX15B SPOCK3 SLC25A4 SDCCAG8 CCDC102B FABP3 DRD4 ICAM2 RND3 HSD17B7 TMEM25 ISYNA1 NIM1K EDA TGFB3 TPPP3 WARS1 SLC1A3 KBTBD8 AQP9 MOAP1 TCF4 PKIB ZNF90 INSYN1 SYNGR2 PTGER4 APLN EPHX4 ADTRP PHLDA1 EMILIN2 GFRA1 OR2A7 SYT7 KCNA7 GABRB2 C3orf80 MILR1 CLCN6 NETO2 CUBN EFS SRGAP3 SIM1 HTR7 AJAP1 PTPN3 ITGA10 CTSC DNER EPHA2 EIF4E3 CRACR2A COL14A1 SYNM PLS1 FGF1 EPB41L3 UNC13D TDRD9 EPSTI1 DCLK3 TMEM255B PTGES3L DRC8 TSPAN9 SERINC4 H4C5 NRXN2 ADAM19 SPON2 OR2W3 ZIC1 TBX1 ITGA7 PAN2 ARSJ NGEF PMP22 COL17A1 TEKT4 RNF125 HHIPL1 OR51E2 MAN1C1 TMC3 SGIP1 DLK2 TNS3 SLC4A8 DLX1 CACNA1A CPNE8 SERINC5 RELN TRPA1 SLC27A6 ARHGEF3 ANKRD1 ADARB1 FBRSL1 AKAP12 FADS1 RASL10B FAM241A CYP51A1 AMH ACKR4 SCUBE3 KCNH5 MFAP4 FAM20C CHRM3 HAS1 LGI2 GOLGA8N SESN2 PIEZO2 KCNJ2 PPM1M ENPP5 C11orf87 PTGIR COL1A1 PFKP HIVEP3 CPXM2 S100A3 ASGR1 GCNA ZP3 STAB1 PDLIM2 SPTBN2 ABCA13 ANXA2R ITM2C DMGDH IL1B ACVRL1 TC2N RIPK3 RAG1 PTGIS IL7R FGF18 ZBED3 ADAM23 CLTCL1 PLA2G6 CLEC3B RAB31 AKR1C2 SLC1A4 REV3L NTN1 NOL6 VDR C12orf75 TMEM38A WNT11 PTPRN HSPB2 CNTN5 B4GALNT4 PCSK9 ALPK1 EPHA5 ABCB6 PLPP7 S1PR5 TNIK GJA3 BCAM CH25H OAF PTAR1 CASS4 TNFSF4 BCL2A1 MAP7D2 YPEL3 AXIN2 LMOD1 NTF3 RNF180 MT1G GCLM SLC28A3 PLEKHG5 MMP13 PLXNB3 DLG2 PRPH2 RAB11FIP3 MYO5B IRAK3 PPP1R3G FSTL3 CDX1 AKR1C1 ST8SIA4 SERPINB9 LLGL2 CACNB4 GCNT2

Column: mmc2.xlsx-BM_vs_UC-Unnamed_0
Genes (2162): GPR68 PLCXD1 CACNA1C VAX2 IBSP NCEH1 POP1 CD4 KIF18A PFN4 PPME1 CSF3 DLG2 SOBP GRM1 HCK CDC25A PIM3 EFS PLCB4 OR51E2 ARHGAP20 NRIP3 LSP1 ZNF671 APOL1 CHRNE STOX2 TSPAN1 CPXM1 SEMA3D FZD5 SPTBN2 SLC22A15 SCN7A HIF3A HGD GALNT16 TXLNB ZPLD1 HTR1D DACT3 CD34 HR ENPP4 MYOZ1 NLRP2 IL1B CNTN1 ITPRID2 FLNB HOXD11 CADPS2 SH2D3A EPB41L1 CCDC80 AKR1C1 CSDC2 CYRIB SULT1B1 MN1 LOXL4 FOXC1 CHST1 BGN CCND2 GARNL3 CBLN3 NOP58 CGB8 ZFP90 SULF1 MAFB MXRA5 DNAAF8 ORC6 XRCC2 ABCC3 MPP4 TCF7 SOWAHC TMC3 PRR16 SH2D5 TMSB15A GCNA AP1G2 NEIL3 CYP2J2 ZNF296 STX1B COLGALT2 NOL6 SULT1A1 ZNF717 ITGA4 PSG4 MOB3B IRX2 PLSCR4 LMO3 TACSTD2 TCEAL7 INHBE EBNA1BP2 PLEKHH2 LAMP5 ADPRH TRIP13 SLC38A3 A1BG HOXD10 NEFH POU2F2 CRACR2A RECK BATF3 NTM ST8SIA1 NLGN4X HCN2 BMP6 HYI DNER FERMT1 XG RTN1 CILP2 RMI2 CPT1B ATP6V1B1 PCDHGC5 PTPRC TRABD2A ARHGDIB IL21R MARVELD2 NPPC FPR1 ADAM19 SLITRK4 ACKR3 CEND1 MMP13 EPB41L4B HOXD13 DAPK2 DMC1 APBB1IP MKRN3 POU2AF1 TSPAN2 CDH11 TLCD4 GNAZ INHBB CDV3 SPATA13 FGGY KL DDIT4L CSF2RA TEC RIPK4 BUB1B TMEM51 GPC2 BEAN1 VAMP8 DYNLT4 FRMD4B SERPIND1 DLL3 KLF4 MMP2 TRAIP TTF2 ZHX2 RUNX1T1 NDRG1 GBP5 TNC SNCA AKR1C2 S1PR5 PCDH7 SH3YL1 RAB23 RHOU SYN1 ISOC1 ARHGEF6 PCMTD1 GJB2 TMEM169 SCN9A RGS10 RAP1GAP2 MYO1D NFE2L1 CD70 DOK1 B3GALT1 CALB2 GMNN OSBPL5 RASGRF2 FKBP4 PPARGC1B TSHZ1 TRPS1 RNF152 MAB21L2 FILIP1L GSN PARM1 CEP126 CIMIP5 DYNLT5 PCSK1 PNRC1 NRN1 HOXA13 STX11 AP1S3 EFCAB6 WNT9A FSD1 STOM GOLGA8N COL1A1 LYL1 CARF KCNK1 ZFYVE28 CXADR GPR35 CXorf49 WDR31 PRICKLE1 IL17RA CHST6 ZCCHC24 RBP4 LTBP3 SSBP2 MCM5 GREM1 WIPI1 HNMT YPEL3 LAPTM5 EHD3 TBX15 ADRA1D TGFA RUNX2 GJA3 LUZP2 PABPC5 SUGCT AURKB CACNG7 LIPG PLK4 TMEM119 OSBP2 GNG4 SLC1A4 CELSR1 KCNH5 NEFL ZC3H12B WNT5B TBX5 PNPLA7 EDIL3 DSC3 PCDHGA2 DCSTAMP CLDN11 RGS16 FIGNL2 GRPR ARID3B PRKAR2B ST6GALNAC5 ADAMTS10 CENPW CELSR2 RCBTB2 KCNJ15 GPD1 LRIG1 CFAP206 CYP39A1 TLR1 SLC48A1 SUSD5 SLC66A3 RBM19 PTGIS MXRA8 DNAAF4 ANGPTL5 PCDHGA3 OTOP1 ETS2 TSPAN18 FBN2 FAM124A PFAS HOXB8 LRCH2 SYNE2 PNLDC1 MARVELD3 PEX11G TDRP KCNN4 MOXD1 BDKRB1 CYP26B1 EMP1 ZNF83 PSRC1 MKX GXYLT2 MMP28 FAM111A DCLK1 PIM2 KRT7 DPP4 MUC19 ANKRD65 GALNT1 CFI FMO3 GLRX PACSIN3 SGO2 TM4SF20 GPC3 GPRC5B SCX SINHCAF B4GALT1 ZNF883 NSD2 LYPD1 CHRDL1 FLG LRP1 SCN1B RSPO1 RBM24 CHST2 NUSAP1 DPP10 CYP4F3 IGFBPL1 LTC4S VEGFA LURAP1L NTF4 LRRK2 ACVR2A CTAGE15 FANCI STAC TLN2 TNFRSF1B NPIPA1 ASAP3 RDH5 OLFML3 FMN1 RAPGEF4 CEP72 SLC25A27 RTTN PTPRM UNC5B KLHL13 RHOF EGR3 MEX3A ECM2 MOV10L1 OLFML1 GCKR PLPP3 ATAD2 MYORG SCARA3 ITGA9 PALD1 MEI1 MT1M GALNT5 COL5A1 CYS1 FTH1 SHOX SMAD6 KIAA0040 CCNG2 SOX13 DNAH11 SUSD3 TEDC2 RPA4 FOXQ1 ANLN NLRX1 KCNJ2 ZFP92 SRGN ACOT4 VWA1 FAM228A PLAAT3 HYCC1 DNALI1 KCNA7 PFKFB4 COTL1 ACTG2 NOTCH3 NFIX DNMT1 AQP1 SACS PSD2 CPXM2 CAPG LRRC15 ANXA10 HECTD2 PCDHB2 ZBED3 SERINC5 NCF2 PDE2A ZCWPW1 CD55 VGF GPR3 FGF5 FAM43B SAMD10 UNC5C KCNB1 ADAMTS2 FANK1 CNTN5 TDRD9 TMEM52 PLCE1 H1-4 STXBP2 INSYN2B RNF125 CD74 KLF17 LRRC8C CBLB GSTT2B CSTA DDX11 C10orf143 CYB5D2 STAT4 C12orf56 SORBS1 SLA CERCAM URAD IRX3 STAB1 CDO1 TBC1D2 EFEMP1 CYP7B1 AOPEP GOLGA8O CSRP2 FABP3 GAB3 FCHO1 CLCA2 TMEM150C HHIPL1 MATCAP2 TM4SF18 PKD1 RFC4 ACP5 CBX2 DENND6B PARP10 RNF182 POLR3G CDCA7L KPNA2 SLC29A3 SPATA6 NUPR1 SLC5A6 KRT19 AASS RELN LRRC73 TMEM25 ZNF727 ADRB2 SLCO4C1 MCM8 RNLS TMEM254 ADRA1B EBF1 TMT1B ATAD5 F8 ALPK1 ATP6V1G2 TPST2 PKNOX2 ISLR KIAA1671 SIDT2 PTGES3L RBL1 GCLM ZNF25 CYFIP2 CFAP90 PLS1 TLL2 FLRT1 RORA CTLA4 ISG15 P2RY6 PPP1R14C DUS3L YPEL2 BSCL2 MCM2 SPEG RASEF SYNGR2 RAPGEF6 GPC6 ISL2 IGFBP6 IFI27 DIRAS1 MRC2 JAKMIP2 CD7 SKP2 S100A5 RTN4RL1 LPAR6 CMKLR2 GPR143 SLC7A11 RAB6B TLE2 PCK2 GP1BB FANCD2 ANKH SERPINB2 PDLIM2 CRIP1 COL5A3 FBLN2 OSCAR SPAG4 PRKAA2 HOXA11 MCOLN3 CPEB1 IFIH1 SLIT3 ELMOD1 CTSK ADCY4 FBXO16 HTRA1 NQO2 RAC3 FIBCD1 CHTF18 GPRIN3 PATJ RUBCNL CCPG1 KRT17 BMPER GAREM1 STEAP1 GRTP1 ESR1 HAND2 OGFRL1 CX3CL1 SOX11 MAN1A1 SLC67A1 NOS1AP GPX7 RIMS1 LFNG DAW1 GASK1B MAGEE1 GHR ATP8A1 FAM171B TSC22D1 KCNJ12 CALCOCO1 TENT5B ADAMTS7 NECTIN4 DLEU7 SPARC CHRD SFRP1 ZNF365 NPC1 BLM ASXL3 KRT16 PLEK2 TRHDE PRSS12 TMEM74 PCSK1N TM7SF2 SLC25A19 ZNF772 FCRL6 CCDC86 SHISA3 COL22A1 CDH18 LSAMP ANKMY1 NTF3 S1PR1 ICAM1 TMEM59L ARHGAP26 HEPH GSTO2 MCAM KIF5A NR1D2 CLEC3B KCNU1 GABRQ NHSL3 OLFML2B SHOX2 MKI67 KLHDC1 SLC19A1 MCM4 TTC27 IL10 DIXDC1 PLPP7 TMEM150A NIM1K PDK2 KCNS3 S100A3 PLEKHF1 AKAP19 RIPK3 CUBN VDR MSR1 TCF21 SERPINB9 OXTR LNX1 RELB GABBR2 CPM TET3 COL6A3 SNED1 ERO1B LMO7 TCP11L2 CHI3L2 NPAS1 MDFI DORIP1 PDE1C CADM1 EBF3 NDNF HTR1B FAM241A CILP LEP MFAP4 JAK2 RAMP1 ISLR2 REV3L ZNF367 ZNF415 PTGES FAR2 KLF14 OR10A6 SHISA2 GLCCI1 C3orf52 KIF17 ST3GAL6 CLSTN2 SERPINA5 ITGB8 PPFIA2 MIOS ARHGEF5 ISYNA1 PAX9 C1QTNF3 CATSPERT TNFRSF14 GDPD5 PPAT PRSS3 CEBPG GINS3 LINGO2 COL26A1 GALNT14 NASP SLC35F3 TMEM156 SEC14L2 CRLF1 MB21D2 PHOSPHO1 NXNL2 KCNK15 PDE4D RARB TM6SF1 LMNB2 MYO10 VLDLR SFRP2 PIR PLA2R1 LRRC1 OSR1 ADAM23 HMGA1 CRACDL PIMREG MYBL2 MMP7 POSTN ATXN1 CRABP2 TBX3 DRD4 ITGA7 CGNL1 OTOGL NFKBIE SPTBN4 MAOA TAF1B STEAP1B H3C4 RIMS2 EPDR1 CAMK1D MAB21L1 NBL1 SNTB1 GBGT1 CPAP MMP1 DOCK5 USB1 ADHFE1 LYPD6 GLIS1 ZIC4 RHPN2 IQCN ITGB6 DRC8 FSTL3 TLR3 ITPKA GATA2 KRT81 GOLGA8M GALNT9 DUSP5 AK4 SAPCD2 C16orf86 SYT1 KCNMA1 CYGB EEPD1 TMEM8B GATA3 IER2 STIM1 KDM7A ZMAT1 MLKL FOSL1 KNTC1 LCP1 VRK1 RRP7A FIBIN PTPN22 ABCG4 NPW ASRGL1 EXTL1 DEMA1 ADAMTSL5 CARD16 PGF GPC1 NCAPG2 TMEM178B IGDCC4 EPHA3 GPR183 PTPRG FDCSP SIPA1 ZNF575 BCL11B DHFR ALOX15B CHRNA9 SLC22A17 RRM2 PAPPA2 RNF112 ARMH4 SYN2 CDH6 SCRG1 SEMA3F USP43 POC1A OSGIN1 CD83 IRAK2 KCNN2 ANKRD29 GDF10 SH3TC2 CALHM6 PAQR6 SH3BP1 INSIG1 ST8SIA2 CCDC170 IQSEC2 ITGBL1 WNK1 OSR2 BHMT2 TMEM132A ENPP1 MICALL2 SCG2 FBLN7 ASS1 H2BC9 ACOT1 CDK18 C1orf54 FZD3 MGST2 LRRTM3 COPZ2 ADAMTS13 CHST3 PRRX2 MGP TTLL1 C9 MPZ SBSN PCDH18 APCDD1L PCDHGB1 KHK OLFML2A RASGRP1 ARVCF CCDC74A ADIRF SLC2A8 HSPB2 TCTN1 CIMAP1D AGMO SLC14A1 ENPP5 ALDH1A1 PFKP PCSK6 PLD5 GHDC SMIM1 DDR2 RERG PIGZ ICAM2 CTSO XRCC3 HLA-DMA PLD1 GJD4 CACNA1A H2AZ1 CAVIN2 ICAM4 C17orf107 ZFP2 ANO4 EXOC6 RHBDL2 ITGB2 G0S2 SPOCK3 ITGA1 DNA2 DPF3 SDR42E1 HLA-DRB5 HNF4G CA14 C1QTNF5 RNF103-CHMP3 SSC5D SCUBE3 SFN PCDHGA5 FOXO6 MEIS1 LRRTM2 BAIAP2L2 RFTN2 MBNL3 HOXD9 SECTM1 AEN ZNF662 EGR2 BICC1 B3GNT9 TNNT1 ABHD2 SYT9 SUSD6 MEGF6 IL13RA2 TRPA1 PTPN3 ABCA7 RSPH3 FBXO43 PENK FRAT1 INKA2 CTPS1 CLMB CXCL5 LRRC32 CFAP251 LAMB3 RASA4 RFWD3 SLC25A45 THEMIS SH2B3 CPNE8 CYP11A1 LANCL3 MIA DSP DSG2 SMOC1 CAMK2N1 HHIP SDC2 LRRC17 MYB NSG1 PLAAT4 LGALS3 FNDC4 INAVA IL32 LDHD HOXA2 ARHGEF26 BLTP3A RUMY4 NETO2 RAB9B DLX1 HOXB3 DRC1 PLAC9 SPEF2 ZIC1 DEUP1 EN1 SDC1 ACSF2 SLC38A1 SYNPO2L SMKR1 FLNC THBS2 SAMTOR MDFIC VSTM2L HMGCS1 C1orf226 ARHGEF3 CTSD EIF4E3 IL33 EPB41L3 CXXC5 SOX17 PINK1 NADK2 SHC3 IRAK3 SLC26A4 AFAP1L1 PCSK9 SUSD2 AKR1C3 APLN HHEX CARD11 AIM2 TECTB ACVR2B MGAT5B TRIM9 DIRAS2 MTHFD2 RBM38 EPHX1 NLRP10 IGSF3 SNAI1 PKP2 RAD18 HJURP NEK2 VSTM4 ZNF135 POU3F2 MSMO1 NARS2 SERINC2 TPD52 JDP2 CD24 ALDH1L2 NGFR CALHM2 ZNF442 SLAMF9 ELOVL2 ANK3 PIWIL2 CARD10 RGL3 HRCT1 IGF2BP1 CCDC50 DMKN PDCD4 FAM169A MROH9 KAZALD1 FOXD2 CXCL2 ID2 PLXNB3 C11orf87 PCDHB3 SFRP4 TFAP4 ZNF124 ADM2 CMKLR1 FAM174B TFAP2E ELN PEG10 TEX9 LOXL1 GNG2 BAALC SESN2 RAB3D NHLRC4 PSG5 ZNF804A ARNT2 EXOC3L1 LEPR PLA2G5 SATB1 SERPINI1 JPT1 CAPS HTR7 FAM78A HAS1 EPB41L5 ADAMTS3 KCNC4 PASK ASNS FAT2 MXD4 CHRNA5 NOX4 CCDC68 SELENBP1 LARGE1 KRTAP7-1 PDGFRB ADGRG2 ZNF837 PIWIL4 HMGA2 C1QTNF1 HPCAL1 ZSCAN18 FOXF2 NUP35 AMPD3 SLC12A6 BEND6 SLC6A15 ACVRL1 VAT1L WDR45 UHRF1 MYH8 UBE2T GRAMD4 CKS2 NOX5 ABCA6 TRIM14 TNFSF10 PTGS2 MYO15A ADA2 IRF6 CTH FAM20C GPRASP3 CBY3 ZYG11A PADI2 THBS3 TAFA5 KALRN SPC25 CYRIA TMCC3 GLIPR2 CACNG8 AKAP3 FOXC2 CSTF2 ACSS1 P2RX7 S100A1 ID4 AMDHD1 DIRAS3 MARCKSL1 SRPK3 ESPL1 SLC38A4 HHIPL2 DDX43 SCT AKAP12 SHISAL1 IHO1 RGMB SSPN FOXS1 RHCE CH25H TSSK6 H4C5 LTBP2 CSF2RB FRMD3 ZC3H6 EMX2 COMP CLEC2D CFAP300 PAFAH1B3 STEAP2 MME CHN1 BMPR1B SMAD7 TNS2 F2RL2 APOD PCDHGB2 DDIT3 ZBTB20 NKAPL PLAAT1 CORO1A ARL4C COXFA4L2 DOK7 KBTBD8 RAPGEF5 EPYC SAA2 ZNF503 COL25A1 TGFBI SAMD5 PAM CGREF1 THPO HOXA5 ADAMTS5 ITGA2 FAM167B TEF IRX5 KANK4 SIX2 SCIN NPFFR2 TYMS GRK5 MMP3 IFI30 NFATC4 HSD17B14 CIP2A BARX1 MBP HAPLN1 ISM1 SSTR1 CDSN ALX1 SERPINF1 CHST11 TLE1 GTF2IRD2 CEP55 DLX2 CKAP2L PTK7 NRK SLCO3A1 BIRC3 FMO4 ETV4 ZMYND8 IL31RA NCKAP5 CEP128 BTBD8 C4BPB IER5L CXCL6 SLC27A1 KIAA1614 PRPH2 SUV39H1 POLE C19orf33 ANPEP GAS1 DOC2B CD180 ARHGAP19 RASGRF1 LPXN ACOX2 TMTC2 WDR4 PIP5KL1 ACAN ATP10A PPIF GAL ZNF385D SYNPO PTPRN SMAD9 AIG1 LLGL2 MCM7 IL34 KCTD15 CFAP53 RHOQ NTN4 SCD ITGA5 ANKRD35 JPH1 SHROOM3 FBXO32 LY96 KCNH1 CHAC2 CLEC18B PTTG1 OAS2 PCDH19 MGARP PKDCC FRMD8 RTL5 AGO2 XIRP2 ENPEP RASL11B CCNA1 CDH20 RPL7L1 TUBA1C FAM184B PSAT1 FAM111B IQGAP2 APOE COL4A5 CDC20 MEDAG TIPE1 WARS1 COL11A1 TIMP4 TREX2 TEDC1 FGF7 TRIB2 FBXL20 IGFBP4 KCNIP1 TLL1 PTPRZ1 RFLNB HCN3 IP6K3 TMEM26 COL19A1 IL20RB SIAE PRKN AMZ1 UCP2 CXCL1 ALDH5A1 COL6A1 ABCA4 TMC7 NR4A1 IRX1 SNX10 SLC17A9 CCDC81 TPPP FOXL1 PITX1 TSC22D3 ZNF154 TMEM37 PM20D2 GPR27 CRTAM PRKCZ PRXL2A VEPH1 IGFL3 HRNR MEST LCNL1 DOCK9 CA12 GALNT3 PCOLCE2 GK DBF4B E2F1 CLIC4 TAPBPL TNFSF4 MT1A TXNRD1 SPINT1 CYP51A1 NME5 CTSS ZNRF2 HSF4 ADAM33 S100A4 KLHL23 PXK KBTBD11 SAMD11 NPL GLI1 PRELP RUMY3 GPAM EMP2 PPIL6 COL16A1 BCL2A1 MAP3K9 MED12L CXCL12 DUSP15 FBN1 CRIP2 WRAP53 GPRC5A MST1 PHGDH SLC16A4 CARMIL1 JMY B4GALNT3 PDIA2 PARP3 TXNRD3 EFHD1 NKAIN2 NPR3 KCND1 ZNF493 TMEM198 LRRC27 POLA2 CCR10 BARD1 CHRM3 KCNQ3 F3 LOC728392 TP53I11 CFD F11R WLS SFMBT2 HS6ST1 CASS4 SERPINB7 BHMT NCAPH FADS3 GALNT17 C2CD4C E2F2 VWA5A PRX NHSL2 ANO1 CELF2 PDE5A MR1 OPLAH SLC37A2 EEIG1 DSC2 SAMD12 INSR CES1 MPP2 CNTN3 GJA1 PDE1A ZNF568 FNDC1 HAUS8 RPP25 ENPP2 CKS1B TMEM200A HASPIN CA11 TRAPPC6A SLC30A3 WNT11 ACSL5 PLXDC2 FBXL13 RGS20 SYNGR3 SULT1E1 HSD11B1 MYLK IL27RA EPPK1 SNX32 INSYN1 ABLIM2 GLT8D2 KLF11 HAPLN4 NR4A2 PNPLA3 EPHB6 PKMYT1 GRIA1 STAT5A ASPNAT RADX NKX3-1 SH3BP5 IER3 LHX9 COL1A2 LIMS3 DLX6 FBXL16 PGAP4 C5AR2 NRG2 GPLD1 ZNF850 ZNF423 C3 ROS1 LHFPL6 PPL MLLT11 RASD1 KLF12 BRINP1 LRATD2 TBX2 PIK3AP1 CRACD UGCG MILR1 CCDC74B ZSCAN1 RPS6KA1 GINS2 EYA1 SERPING1 CHST15 GCSAM SLCO2A1 KIF13B ICAM5 SIX1 HELLS ST8SIA4 EYA2 THBD RARG ACSS3 ADRA2C NATD1 NR2F2 CHEK1 EDN1 FANCE LAMC2 JAG1 EPGN ACAT2 CYB561 ATP6V0A4 TSHZ2 CNGA3 MGAT4A CFAP46 DNMBP ARAP2 PIERCE2 ADARB1 TNIK ITGA8 ID1 TEPSIN PRSS23 DEPP1 SLC4A11 EFNA3 GPR158 CHST13 CTSC COL6A5 PITPNM3 UNC13D FAM20A SGCD DKK2 STMN1 TBCEL MRAP2 ARL4D ALPL KRABD1 NRG1 ZNF280A SDK1 FOXO1 GADD45A FANCA SIM1 TAMALIN ADAMTS16 DLX5 SLC4A4 MYOCD BMP1 ACE CYB5R2 CFB STMN2 STK26 BACE2 PNMA8A KHDRBS3 EPSTI1 HOXC8 FOXP3 MMP15 ZNF215 SLC7A2 SYNDIG1 KRT18 F10 LRFN5 FMNL1 PNMA2 LINGO1 AEBP1 NR3C2 GINS4 TWIST2 TRIM69 CMTM2 ARHGEF28 MAN1C1 KLF2 FAM151B SLC1A1 EMILIN3 ERFE RASSF9 KANK3 OLR1 TMEM130 C11orf96 ZNF506 TUBB4B UTP18 AUTS2 TOR4A MTURN SMCO4 GPX3 FRRS1L TNFSF15 ESYT3 BTN3A3 DHRS9 DRAXIN C1orf116 LPAR3 KRT8 SELENOP NXPE2 FN1 PTPRF LURAP1 TUB KIAA1755 PMP22 CPE CTAGE8 RCOR2 RNASE4 GRIN2D NFATC1 RUNX3 PDZD2 REPS2 ANXA3 LGI2 NIPAL4 SP6 ADGRG6 KSR1 PDE10A EGFLAM DDIT4 MDK LTK DKK1 SORCS2 HOMER2 EZH2 IGSF9 PALLD XKR6 TUBA4A TCEA2 MORN4 TRIM58 KLHL35 MEOX2 ADAM12 FOLR3 ST6GALNAC3 LCA5 RAPH1 GRAMD1C CCN6 CHL1 FLT3LG NFKBIA NINJ2 GPT2 CDT1 SLC6A9 DIAPH3 SLC28A3 CCDC3 TRMT9B ELFN2 KIF23 CKB AJAP1 SYT12 NRG4 CAVIN4 ARHGEF10L VIT CLEC14A SV2A ANKRD37 ARRDC4 ATP9A BNIP3L UBE2QL1 POLN FOXF1 RCAN2 ITGA11 STAG3 DPT LHPP SEMA3A DTNB IL1A FAM149A ITIH5 MTFR2 POU3F3 CENPV PLXND1 ARAP3 SLC44A3 DNAAF11 IL16 CPS1 ANKRD24 RIN2 BCHE TMEM233 LIAT1 MTSS2 DDX39A ABCA2 RAB39B MYH13 ITGA10 GSTT2 TMEM204 CREB5 PLAU PTGER2 FREM1 CSF1R SETBP1 GOLGA6L4 TRABD2B CXCL8 GOLGA6A PROX2 TESMIN MACROH2A2 ECHDC2 ERRFI1 RNFT2 ZNF793 CDC50B GBP4 PANX2 DNASE2 ADAT3 VCAM1 IGFBP2 PCDH1 NFE2L3 PLCD4 CYP2S1 DLX3 CELSR3 CD302 PLXNA4 NHS SMC4 SLITRK5 LRMDA SPRY2 AMACR TBX20 THOC3 IL26 PCDH17 TRPV4 STAP2 OMD EIF4EBP3 MLANA RGS4 ROM1 HMGCR CDH24 FLT1 RTP4 KCNA6 L1CAM NGEF MREG GJA5 GGT5 RUMY1 KY LYAR PRCD GULP1 PROS1 VXN CMTM8 ABCA8 SPAG5 GBP2 ITPRIPL1 MYOM2 SLC27A6 HBQ1 PTGDR PTPN13 BBS12 FRMPD3 LDB2 RFC3 MYRF COL15A1 FAAH CXorf49B TBX21 SLC1A3 SLCO4A1 SATB2 FBXO5 P2RY2 COL8A1 HDAC5 APOL6 CXCL3 MAP6 DNAJC9 ASPN CA9 FCER1G DCHS1 ACVR1C CAMK4 KRTAP1-1 ZNF667 MAP1LC3A VAMP5 ABTB1 ARHGEF16 HOPX HOXB9 PTCHD4 SNX18 FSCN2 LRRN1 PMAIP1 MSX2 IQGAP3 ABI3BP ARRDC2 PKD1L1 CDCA7 CYP4V2 TNFSF9 TRIB3 CTSF NKX3-2 JUP PAICS HIVEP3 ITGB7 THEMIS2 PTGER4 NEFM PODNL1 PKLR COL4A4 RXRA ADD3 TMEM100 MFAP5 CCDC85A CACNA1G USP2 CASP1 MMP23B GRIK2 AFF3 UCHL1 SPON2 MFAP3L CRYAB RAB3IL1 EPHA6 CPQ ARID3A PANX1 FDXACB1 LYNX1 CPNE7 CYP27A1 HLA-DRB1 GOPC GPM6B MRAS TXNIP GXYLT1 AGMAT ORAI3 P4HA2 DEPDC1B ADRA2A COBLL1 EML1 NPAS2 BRIP1 CENPH IL1R1 DEPDC1 GOLGA6C SLC5A12 GGT1 COL10A1 TLR4 DBP SLC22A23 DEF6 TMEM88 TNFRSF6B BBOF1 FDPS ZFPM2 PI16 GREM2 PGM5 LCTL CREBRF TK1 FZD1 TMTC1 NR1D1 NOS3 RAB31 RRS1 TNFRSF11B PCDHGA4 CST6 NKX6-1 PCOLCE MOK ANTXR2 ZNF577 S100B PRKX WASF3 ARMCX2 MVD SPSB1 PLCD1 NPTX1 AP1S2 CLSPN SLC1A7 COL8A2 CYP46A1 CDC42EP2 SPATS2 ZNF429 CLCF1 COL6A2 TMPO PLA2G6 DLL1 RUNDC3B RIMS3 IFI44L IGF1 ZNF395 SAMD3 RASA1 SCG5 NPPB NKD1 CLTCL1 ATP2A3 RAB38 IHH CPA4 FAM167A PRG4 RHOB TTLL4 ACTBL2 A2M BOC MGLL LCA5L MLPH SYCE1 UTP20 CSF1 PRLR FLRT3 PRDM16 MEGF10 GPR65 SOX5 ELAPOR2 PCDHB4 MAOB ATP13A2 HBP1 GALNT13 ANKRD53 CD248 REEP2 TNK2 NMB PTX3 LEF1 DMGDH CACNB4 COL14A1 PMEPA1 IFITM10 CHMP4C ADAMTS14 SLC7A7 NRXN2 PLA2G4A OBSCN UBE2S RANBP3L HES7 GLRB SYT7 MXI1 DNAJC6 EXOSC2 PML TM6SF2 EPHB3 COL9A3 C2 CCN5 NFASC IRF2BP2 TUBE1 CENPI CHAC1 SORD PCDH10 SCN5A CCN4 CCDC152 CDON SYNPO2 AFF2 HMOX1 CHRNA1 ADPRHL1 XPOT CEMIP GPR63 MAPK13 RDH10 IGF2BP3 PLCL1 GABRA5 COL17A1 P4HA3 PCDHGA7 SLC31A2 LGMN N4BP3 HIP1 TCOF1 CYP4F8
